Paper: PMC7815088 (part 1 of 2)
Gene lists read by software from the paper's tables and supplementary files (Rummagene). Names were converted to human gene symbols, whatever the organism studied; row order is not kept.

Column: pone.0245526.s015.xlsx-TableS8-Unnamed_1
Caption: Pathway analysis using the 500 top-ranked differentially expressed genes between the MYCN- and ATRX-clusters (**S8 Table**)  Results of copy number analysis of ATRX- and MYCN-clusters using GISTIC software.(XLSX)  Click here for additional data file
Genes (56): MSI2 PDK2 SCPEP1 MBTD1 COL1A1 LUC7L3 NOG DLX4 MYCBPAP EPN3 MMD AKAP1 XYLT2 CACNA1G DLX3 SPAG9 TMEM100 COX11 LRRC59 FAM117A CA10 SLC35B1 TRIM25 ANKRD40CL HLF NME1-NME2 NME1 DGKE NME2 PPP1R9B ACSF2 MRPL27 KIF2B SPOP C17orf67 ITGA3 SAMD14 COIL TMEM92 STXBP4 RSAD1 WFIKKN2 KAT7 SPATA20 UTP18 CHAD TAC4 ANKFN1 PCTP SGCA ABCC3 TOM1L1 TOB1 ANKRD40 ATRX EME1

Column: pone.0245526.s015.xlsx-TableS8-Unnamed_2
Genes (25): PUM2 TTC32 NT5C1B VSNL1 RAD51AP2 GDF7 LAPTM4A OSR1 WDR35 MSGN1 LDAH NBAS RHOB RDH14 DDX1 ATRX CYRIA GEN1 SDC1 SMC6 HS1BP3 MATN3 NT5C1B-RDH14 KCNS3 MYCN

Column: pone.0245526.s015.xlsx-TableS8-Unnamed_3
Genes (35): SDE2 HHIPL2 ENAH ATRX FBXO28 CAPN8 TP53BP2 TLR5 LIN9 CNIH4 PYCR2 LEFTY1 CCDC185 LEFTY2 CAPN2 NVL PARP1 EPHX1 DNAH14 DISP1 TMEM63A MIA3 H3-3A CNIH3 SUSD4 TAF1A BROX MIXL1 LBR FAM177B WDR26 AIDA ACBD3 SRP9 DEGS1

Column: pone.0245526.s015.xlsx-TableS8-Unnamed_5
Genes (177): TPCN2 CHKA PACS1 PITPNM1 CABP4 RBM14-RBM4 SIPA1 CDC42BPG CDCA5 RNASEH2C SPDYC POLA2 FOLR1 POLD4 EHD1 CPT1A LRP5 KRTAP5-10 ALDH3B2 CARNS1 CDC42EP2 FOSL1 CCS FAM168A TSGA10IP KLC2 ARHGEF17 STARD10 NUMA1 TMEM151A NADSYN1 ZNHIT2 OVOL1 ATG2A FADD GAL3ST3 TM7SF2 RPS6KB2 SNX15 SART1 NDUFS8 IL18BP TCIRG1 KRTAP5-8 TBC1D10C ARAP1 SF3B2 MUS81 FAU PELI3 BATF2 GPHA2 CTSF NDUFV1 KDM2A EHBP1L1 DEFB108B CCND1 FOLR3 KRTAP5-11 CD248 TBX10 C11orf68 ANAPC15 TOP6BL RELT RNF121 MRGPRD CLCF1 CATSPER1 RBM4 FIBP EFEMP2 FGF19 MAP3K11 PTPRCAP CFL1 RCE1 DRAP1 MRPL21 ARL2 RBM14 ZDHHC24 ACTN3 SCYL1 C11orf24 FAM89B CORO1B SNX32 UNC93B1 AIP CST6 RIN1 CNIH2 RHOD ZNRD2 PC MRPL49 SSH3 CTTN FOLR2 MRGPRF MAJIN SYT12 FCHSD2 TIGD3 LAMTOR1 LRTOMT ACY3 FGF4 SLC29A2 RAB1B SLC25A45 CDK2AP2 MEN1 LTO1 MYEOV KAT5 NPAS4 RBM4B GSTP1 TESMIN BANF1 BBS1 PCNX3 KRTAP5-9 CABP2 PDE2A RAB6A SYVN1 CAPN1 CTSW KMT5B DHCR7 DPF2 SPTBN2 IGHMBP2 GPR152 LTBP3 ATG16L2 PLEKHB1 GRK2 ALDH3B1 DPP3 PPP6R3 NUDT8 NAALADL1 ZFPL1 FRMD8 P2RY6 ATRX CCDC85B CCDC87 C11orf86 SAC3D1 CLPB EIF1AD PPP2R5B YIF1A LRFN4 PPFIA1 KCNK7 FGF3 P2RY2 MRPL11 RELA BRMS1 PPP1CA GAL PHOX2A TMEM134 KRTAP5-7 ANKRD13D SHANK2 ANO1 RAD9A INPPL1

Column: pone.0245526.s015.xlsx-TableS8-Unnamed_6
Genes (28): IL6 ABCB5 IGF2BP3 TRA2A STEAP1B CDCA7L RAPGEF5 KLHL7 SP4 GPNMB STK31 SP8 MALSU1 NPY TWIST1 MACC1 TMEM196 POLR1F ATRX TOMM7 ITGB8 FERD3L FAM221A DNAH11 NUP42 CCDC126 HYCC1 HDAC9

Column: pone.0245526.s015.xlsx-TableS8-Unnamed_7
Genes (200): PAX9 CHMP4A DTD2 RBM23 HNRNPC PCK2 OR4M1 MYH7 CHD8 KLHL33 DHRS1 OR10G3 GZMH EFS OR4K1 GMPR2 C14orf119 EMC9 MYH6 FBXO33 BCL2L2-PABPN1 SEC23A CLEC14A OR11H12 DHRS4 PRKD1 ARHGEF40 ADCY4 TPPP2 PSMB5 PPP2R3C FANCM IRF9 THTPA STRN3 HAUS4 PRMT5 LTB4R OR4L1 NUBPL SNX6 EDDM3B TOX4 OR6S1 RNASE9 BAZ1A CPNE6 PABPN1 SSTR1 PIP4P1 AJUBA RNASE8 KLHL28 IL25 MIA2 RNASE2 OR4Q3 CARMIL3 PSMA6 FSCB OR5AU1 HEATR5A PSME2 CFL2 IPO4 EGLN3 PARP2 MRPL52 NGDN OSGEP TM9SF1 TTC5 NOP9 COCH RALGAPA1 NPAS3 GZMB SLC7A8 NFKBIA SRP54 OR4K13 RNASE1 OR10G2 CMA1 RNASE6 CMTM5 OXA1L TINF2 OR4N5 NFATC4 OR11H2 RNASE4 LRFN5 RNASE3 SLC7A7 NYNRIN CCNB1IP1 OR11G2 TRAPPC6B STXBP6 RNASE13 ANG OR4N2 RAB2B NEDD8-MDP1 RNASE12 OR4K5 CBLN3 DCAF11 REM2 MMP14 ARHGAP5 DHRS2 METTL17 MDGA2 ZNF219 MDP1 BCL2L2 OR4K14 RIPK3 NOVA1 HECTD1 TMEM253 RNASE11 NRL ZFHX2 CTSG APEX1 FKBP3 SLC22A17 ABHD4 GEMIN2 SLC25A21 RPL10L DHRS4L2 RNASE7 OR11H6 RABGGTA DAD1 OR4K2 HOMEZ METTL3 EAPP SCFD1 FOXA1 SDR39U1 SPTSSA OR4K17 OR4K15 PRORP RNASE10 PPP1R3E EDDM3A TOGARAM1 FITM1 AP4S1 C14orf93 JPH4 PSMB11 NKX2-1 FAM177A1 BRMS1L ACIN1 MIPOL1 PSME1 TGM1 LRP10 SUPT16H DORIP1 NEDD8 CIDEB CDH24 REC8 SLC39A2 MIS18BP1 INSM2 GPR33 AKAP6 RPGRIP1 AP1G2 NKX2-8 POTEG POTEM RNF31 CEBPE MBIP SALL2 PNP TSSK4 G2E3 PRPF39 LTB4R2 KHNYN ATRX OR11H4 FOXG1 OR4E2 PNN NDRG2 TEP1

Column: pone.0245526.s015.xlsx-TableS8-Unnamed_8
Genes (406): DSCAML1 TRIM64B TMEM225 DLAT KLHL35 SRSF8 PGR DYNC2H1 MPZL3 AASDHPPT TTC12 CASP4 THYN1 TMEM126A ZBTB44 AMOTL1 TAGLN PANX3 NXPE1 GLB1L2 MCAM DDX10 APOC3 KDM4D PIH1D2 HSPB2 BTG4 CEP295 HMBS CFAP300 IGSF9B DNAJB13 GDPD5 OR8B3 RPS3 PRDM10 NHERF4 SIAE IFT46 SCN2B NEU3 OR6T1 DCUN1D5 CARD16 PAAF1 NAALAD2 POU2AF2 UCP3 UBTFL1 CUL5 DRC12 DPAGT1 PDE2A OR8G1 C11orf52 OR8B8 CDON OAF CARD18 NXPE2 NLRX1 KCNJ5 OR8D1 SORL1 DEUP1 ANGPTL5 ST3GAL4 CFAP68 DCPS CASP5 ANKRD42 GLB1L3 POLD3 OR8B4 FUT4 MTMR2 FEZ1 CEP126 CCDC15 TLCD5 ETS1 OR2AT4 RAB30 NKAPD1 CWC15 TIMM8B UCP2 OMP C2CD3 CD3E ATM ZPR1 BCO2 OR8B12 LAYN PATE1 CTSC BCL9L DDX6 ACRV1 PUS3 DDX25 FXYD2 SIK2 ACER3 TRPC6 NFRKB OPCML MRE11 IZUMO1R OR10G4 CD3G VPS11 SLCO2B1 HEPACAM PRSS23 BUD13 TMEM123 MMP3 NXPE4 CENATAC AAMDC SLC37A2 HSPA8 ALKBH8 HYLS1 SERPINH1 SMCO4 PGM2L1 HEPHL1 THAP12 HEPN1 MMP1 ATG16L2 TMEM135 MAP6 OR8A1 PATE2 SPCS2 NECTIN1 MYO7A TEX12 DRD2 CLNS1A PPME1 OR10S1 VPS26B EMSY ARHGAP32 SIDT2 TRIM64 ACAD8 UVRAG ALG9 FXYD6-FXYD2 SYTL2 JHY CCDC89 ROBO4 IL10RA GRM5 GRIK4 CBL APOA1 OR10G8 ATP5MG USP28 BACE1 USP2 C1QTNF5 ACAT1 JAML ANKK1 KMT2A RPS25 MMP12 SLN ABCG4 WNT11 RNF214 SC5D POGLUT3 PHLDB1 SLC36A4 CASP12 PLEKHB1 KBTBD3 CEP57 SESN3 FAM181B P2RY6 NARS2 PKNOX2 MMP8 EXPH5 DIXDC1 FOXR1 TMEM126B CLDN25 POU2AF1 BKGD MPZL2 CHORDC1 OR10G7 ARCN1 ARRB1 SRPRA OR6X1 P2RY2 BIRC3 BIRC2 PRCP HYOU1 NRGN RSF1 TREH GDPD4 GUCY1A2 HTR3B TMPRSS13 TYR ZC3H12C SLC35F2 THRSP EI24 YAP1 SPA17 SPATA19 NPAT TMPRSS4 CCDC90B NOX4 TTC36 NDUFC2-KCTD14 PPP2R1B SIRAL1 STARD10 TMEM25 ZW10 NCAM1 TRIM29 CREBZF MSANTD2 VSTM5 ST14 HTR3A NNMT PAK1 OR10G9 RAB39A REXO2 UBE4A ARHGAP20 NCAPD3 RBM7 CEP164 FXYD6 GRAMD1B DDIAS FDXACB1 FLI1 CRYAB CASP1 KCTD21 ELMOD1 UPK2 OR6M1 ARHGEF12 ZNF202 OR8D4 SCN3B H2AX HOATZ XRRA1 LIPT2 MAML2 FOXRED1 PCSK7 MSANTD4 TMPRSS5 CHEK1 CD3D TBCEL ENDOD1 RAB38 MMP20 JRKL SIK3 OR4D5 KDM4E MOGAT2 RAB6A MFRP APLP2 ZBTB16 KCTD14 CCDC83 IL18 PICALM MMP27 TP53AIP1 KCNJ1 APOA4 TECTA PATE3 C11orf65 TMEM45B BLID MTNR1B RNF26 KCNE3 ME3 DDI1 PAFAH1B2 AQP11 TAF1D C11orf87 RNF169 FAM76B PANX1 DLG2 ANKRD49 TRIM49D2 PIWIL4 COA4 FCHSD2 TMEM218 OR8D2 FZD4 SDHD B3GNT6 PCF11 CXCR5 ARAP1 STT3A EED ALG8 CADM1 HIKESHI CCDC81 TRIM77 B3GAT1 KIRREL3 CAPN5 ARHGEF17 SNX19 ADAMTS15 PATE4 UBASH3B DGAT2 APOA5 PDGFD RPUSD4 GPR83 OR8B2 THY1 ADAMTS8 LRRC32 CCDC82 P4HA3 MMP7 NDUFC2 MRPL48 C2CD2L CLMP POU2F3 OR8G5 RDX VWA5A PLET1 MMP10 PTS ARHGAP42 CRTAM FAM168A HINFP USP35 CNTN5 CWF19L2 ESAM JAM3 TSKU FYRD1 SLC37A4 GRIA4 ATRX NTM FAT3 VSIG2 TRIM49 POU2AF3 INTS4 FDX1 TRAPPC4 GAB2 ROBO3 C11orf71 SCN4B MED17 TIRAP CHRDL2 BSX BARX2 TENM4 RELT MMP13

Column: pone.0245526.s015.xlsx-TableS8-Unnamed_10
Genes (208): PPP1R9B HOXB1 EPX SCN4A LIMD2 MSI2 PHOSPHO1 STXBP4 MRPL27 EME1 HOXB5 PSMD12 OR4D1 CSHL1 BPTF CA10 RSAD1 SPATA20 NXPH3 LUC7L3 METTL2A TRIM25 RGS9 TRIM37 SPAG9 SAMD14 TBX4 ANKRD40 LRRC37A3 C17orf58 TEX2 PRAC2 TSPOAP1 MRC2 SEPTIN4 CACNG5 MMD PRR15L NACA2 B4GALNT2 SCRN2 HEATR6 SP2 CACNA1G ANKFN1 SNX11 GH2 EFCAB13 WIPI1 HSF5 BCAS3 RNF43 CUEDC1 AMZ2 TBX21 FAM117A CHAD COPZ2 VMP1 KPNB1 HOXB6 LRRC59 OR4D2 ABCC3 NME1-NME2 MBTD1 SMURF2 ZNF652 CALCOCO2 EPN3 TTLL6 SMG8 TANC2 ANKRD40CL HLF DLX3 SKA2 ARSG DDX42 MAP3K3 ACE CEP95 PRR29 PITPNC1 INTS2 CDK5RAP3 TBX2 MRPS23 CEP112 NME2 TBKBP1 CSH2 MILR1 PCTP PNPO CACNG1 CACNG4 AKAP1 ICAM2 NGFR POLG2 ACSF2 ITGA3 SPOP CBX1 TUBD1 PHB1 SNF8 LPO CD79B DGKE MYCBPAP NPEPPS KCNH6 TEX14 HOXB9 DLX4 KAT7 USP32 PECAM1 DDX5 KIF2B TLK2 GDPD1 PPM1D UBE2Z APOH OSBPL7 SCPEP1 NFE2L1 HELZ HOXB8 APPBP2 TACO1 CDC27 HOXB13 SMARCD2 MED13 CCDC47 C17orf67 AXIN2 PRAC1 RPS6KB1 HOXB7 RNFT1 TMEM100 CYB561 IGF2BP1 KPNA2 SLC35B1 WFIKKN2 PSMC5 TOB1 MRPL10 HOXB4 GNGT2 SGCA CLTC NOL11 COIL COX11 GH1 UTP18 COL1A1 HOXB2 SUPT4H1 PDK2 TMEM92 CSH1 XYLT2 EFCAB3 MTMR4 ABI3 MYL4 NME1 DYNLL2 GIP SKAP1 PRR11 STRADA PRKAR1A CA4 LRRC46 HOXB3 CHCT1 MPO TAC4 SP6 MYCN BRIP1 RAD51C PTRH2 MKS1 NOG ERN1 GNA13 SRSF1 DHX40 PPM1E TOM1L1 ITGB3 DCAF7 ATP5MC1 VEZF1 PRKCA YPEL2 FTSJ3 SLC16A6

Column: pone.0245526.s015.xlsx-TableS8-Unnamed_11
Genes (71): TRIM54 WDR43 GTF3C2 CGREF1 FOSL2 HADHA PLB1 LCLAT1 ALK ZNF512 ADGRF3 KHK FNDC4 DNMT3A UCN SPDYA AGBL5 RAB10 KCNK3 IFT172 PPP1CB MRPL33 SNX17 ATRAID TCF23 SLC35F6 NRBP1 SELENOI SLC4A1AP GCKR BABAM2 CENPA KRTCAP3 SUPT7L OTOF PREB YPEL5 CIB4 KIF3C GAREM2 LBH GPN1 DNAJC5G CCDC121 EIF2B4 PCARE MPV17 MYCN SLC30A3 TOGARAM2 PPM1G EMILIN1 MAPRE3 TMEM214 ASXL2 ZNF513 ABHD1 DPYSL5 SPATA31H1 DRC1 TRMT61B RBKS DTNB CAPN13 CIMIP2C HADHB CAD CLIP4 SLC5A6 PRR30 OST4

Column: pone.0245526.s015.xlsx-TableS8-Unnamed_12
Genes (132): TARBP1 GALNT2 ACTN2 GPR137B NLRP3 KMO PGBD2 MYCN SIPA1L2 TAF5L ZNF670 OR2T11 SPMIP3 SDCCAG8 WDR64 OR2T8 OR2T4 EXO1 LYST ZP4 OR14A16 OR2M7 RGS7 OR2M3 MAP1LC3C OR11L1 GNPAT CATSPERE OR2T3 B3GALNT2 NUP133 RYR2 OR2T33 EGLN1 FMN2 GCSAML PCNX2 LGALS8 OR2L8 OR14C36 FAM89A SPRTN CCSAP OR2M4 NTPCR C1orf198 OR2T2 URB2 CNST GNG4 OR2L2 HNRNPU OR2T12 DESI2 TFB2M AKT3 OR2T29 ZNF695 RBM34 OR2M5 OR2G3 TOMM20 OR2T5 KIF26B TSNAX DRC8 OPN3 ZBTB18 OR2B11 AGT OR2T34 SH3BP5L ARID4B HEATR1 COA6 ABCB10 ADSS2 VN1R5 OR2T27 MTR OR14I1 OR2L3 SMYD3 TTC13 ZNF124 CHRM3 DISC1 FSAF1 OR2W3 ZNF669 IRF2BP2 OR2G6 AHCTF1 SCCPDH CHML OR1C1 OR2T1 RAB4A GREM2 ACTA1 PLD5 OR2AK2 OR2C3 OR2T6 TBCE ZNF496 ARV1 CAPN9 OR2G2 ZNF692 EDARADD OR2L13 PGBD5 COG2 FH COX20 NID1 OR6F1 TRIM58 TRIM67 OR2M2 CEP170 OR13G1 ZNF672 KCNK1 SLC35F3 OR2T10 ERO1B OR2T35 GGPS1 MAP10 EXOC8

Column: pone.0245526.s015.xlsx-TableS8-Unnamed_13
Genes (684): NFYC RHCE GPATCH3 CAMTA1 PER3 PDIK1L C1QA ZFP69B KIAA0319L TMEM222 CDK11A MAP7D1 UBR4 RAB3B ACAP3 CDC20 PRDX1 SLC2A5 RSRP1 EIF3I ANKRD65 ATAD3C KPNA6 IFT25 MAST2 HPCAL4 HES5 CLSPN OPRD1 CCDC24 HNRNPR CALML6 AADACL4 PRAMEF15 ZNF362 CFAP74 SVBP DNAJC8 DLGAP3 MRPL20 LIN28A PADI3 THEMIS2 RHBDL2 HSPB7 FAAP20 XKR8 DYNLT4 MED8 SRSF10 SAMD11 CCDC30 USP48 ATAD3B GUCA2A CNKSR1 ZNF684 CELA2B PADI1 FBXO2 ARTN BEST4 STMN1 PINK1 PRAMEF17 NBPF3 PTCH2 EPHA10 FNDC5 PPT1 PSMB2 GALE HES4 NBL1 UBXN11 LYPLA2 SRARP GPR3 NRDC CD164L2 MYOM3 LDLRAD1 CSMD2 SZRD1 TOE1 HYI DHDDS IFNLR1 C1orf94 EBNA1BP2 C1QC SSU72 TSLIG1 TMEM50A ZBTB8A PRAMEF5 DHRS3 SPEN ZMPSTE24 SCMH1 GNL2 UTP11 SLFNL1 SNRNP40 RUNX3 ST3GAL3 CPT2 TTC34 UBE2J2 HIVEP3 NSUN4 TRIT1 SYF2 RNF207 TFAP2E DMAP1 TMEM125 MICOS10 RPL22 PEF1 RAB42 SDHB ESPN C1orf174 CYP4B1 MTFR1L SLC5A9 GPN2 PUSL1 RNF223 CDK11B PRAMEF11 HCRTR1 HMGCL CTRC SLC2A7 TMEM51 TRIM63 CFAP57 NADK TENT5B RNF186 ID3 TPRG1L VWA5B1 ADPRS STK40 ZSWIM5 HDAC1 TRIM62 TMEM200B BSDC1 PDZK1IP1 EPS15 RERE PPIH TXLNA C1orf159 KNCN SFN DRAXIN OSCP1 FAM110D UROD EFHD2 RCC2 CSF3R HES2 UBE4B CROCC EDN2 SDC3 TMEM278 GPR157 MPL ZNF691 TMEM234 MIB2 ZBTB17 NMNAT1 SH3BGRL3 GNB1 PRAMEF13 AGRN YTHDF2 ICMT CAMK2N1 GJB4 FBXO44 PHF13 EPB41 PRAMEF4 MXRA8 FBXO42 PRAMEF8 NDC1 DPH2 DFFB MKNK1 EPHA8 MTF1 RSPO1 GPR153 NT5C1A ATAD3A C1QB TMEM59 C1orf185 PRAMEF2 FOXD2 MAGOH ZBTB40 TTC39A PHACTR4 POU3F1 CDA VPS13D CLSTN1 PPIE EIF2B3 FOXJ3 SMIM12 KTI12 ZYG11B TARDBP COL16A1 PRAMEF12 SLC35E2B OR4F16 KDM1A MAN1C1 CYP4X1 DMBX1 CORT TNFRSF25 TMEM240 ZSCAN20 FHAD1 PIK3CD YBX1 THRAP3 TNFRSF8 ZMYM4 TMCO2 LUZP1 KLHDC7A TRNAU1AP ARID1A TAL1 NASP CRYBG2 TMEM52 S100PBP FBXO6 ZMYM6 WDTC1 SCNN1D MFN2 LRP8 TSSK3 HSPG2 CLCNKB CASZ1 PEX14 EVA1B KIF2C MARCKSL1 CPLANE2 PTP4A2 KCNQ4 FAM151A PLA2G2C TAS1R1 NOL9 MFSD2A SLC1A7 HP1BP3 CAP1 NIPAL3 DVL1 PARK7 NDUFS5 PLCH2 PRDM16 SH2D5 FBLIM1 TUT4 AGBL4 PTAFR FAF1 ZMYM1 SLC25A34 FAAH MFAP2 PAFAH2 MEAF6 TNFRSF18 AKIRIN1 OR4F3 PRAMEF9 DMRTB1 RAD54L OTUD3 ZBTB8B DCDC2B UQCRHL YIPF1 ELAVL4 IPO13 SHISAL2A PRAMEF19 E2F2 EFCAB14 LAPTM5 CLDN19 PADI2 PABPC4 MACF1 HECTD3 ACOT11 HMGB4 LRRC41 UBXN10 RAP1GAP CELA2A AK2 CCDC163 FABP3 MASP2 CELA3A IQCC DNAJC11 DIO1 BTBD19 DNALI1 STPG1 ISG15 CYP4A22 ADGRB2 TAF12 FUCA1 KHDRBS1 SMPDL3B ATP6V0B RBBP4 CENPS-CORT P3H1 DMRTA2 H6PD SLC9A1 DDI2 GMEB1 C1orf210 PTPRF PLA2G2D AKR7A3 B4GALT2 EYA3 MYCBP PNRC2 KLHL21 ATPAF1 YRDC CA6 TRAPPC3 UTS2 C1orf216 RPS8 NOC2L TNFRSF14 VWA1 SRM CDCA8 TINAGL1 CEP85 ZDHHC18 SFPQ IFI6 FAM43B PERM1 PLEKHN1 PRDM2 PRPF38A PLEKHM2 LRRC47 PDPN ZYG11A CZIB OXCT2 FAM131C EXOSC10 EXO5 EPHA2 LCK NKAIN1 TP73 CIROZ PLA2G5 TAS1R2 PRAMEF1 SDF4 ALPL TMEM69 RPA2 MORN1 C1QTNF12 ASAP3 ZFYVE9 ARHGEF16 FHL3 KLHL17 RPS6KA1 WNT4 HMGN2 RIMS3 AHDC1 MOB3C CAPZB SLC30A2 MRTO4 AJAP1 CYB5R5 ECE1 GPBP1L1 ACTL8 MNMIP1 CITED4 MTOR ERI3 CCNL2 LSM10 ALDH4A1 CLCN6 WASF2 CCDC28B HTR1D PRKCZ PADI6 LRRC38 PIGV AUNIP ENO1 EMC1 MAP3K6 RCAN3 UBIAD1 SLC66A1 NECAP2 CD52 EXTL1 SYNC RCC1 COL8A2 MED18 CPTP MAD2L2 SLC2A1 GJB5 KIAA2013 TMEM35B NPPB CTPS1 NCMAP CYP4Z1 C1orf50 PADI4 TMEM54 KAZN GJA4 ZCCHC17 PTPRU FAM167B TSPAN1 PEX10 PRAMEF20 SLC25A33 SPATA6 TEX38 FOXE3 FAM76A CCDC27 GUCA2B HNRNPCL1 OR4F29 OSBPL9 SLC45A1 MYCN MATN1 SZT2 PODN DISP3 STIL HPDL CASP9 CYP4A11 PUM1 SERINC2 BMP8B TCEANC2 PRAMEF22 YARS1 RER1 SLC6A9 HTR6 SRRM1 POMGNT1 RLF TIE1 ZFP69 COA7 CNR2 B3GALT6 LRRC42 TMEM53 RPL11 MECR MRPL37 RIMKLA MROH7 MTHFR ORC1 ZNF683 RNF11 AGMAT IGSF21 HES3 ARHGEF10L TEKT2 EPHB2 LDLRAP1 PRAMEF7 VAMP3 ZMYND12 TCEA3 RRAGC SRSF4 STX12 NBPF1 AKR1A1 SSBP3 PRAMEF18 CFAP107 CDKN2C NR0B2 AGO1 INTS11 TAS1R3 SKI FNDC10 LZIC BTF3L4 PLA2G2F RHD KCNAB2 ELOA UQCRH PLA2G2A NUDC PRAMEF6 MACO1 SYTL1 GJB3 SPATA21 AADACL3 TNFRSF9 PLA2G2E ACTRT2 KLHL27 NCDN HEYL PIK3R3 TMEM39B AGO4 CHD5 NPPA TMEM201 SF3A3 DNAJC16 CMPK1 CC2D1B FCN3 TESK2 DDOST ATP13A2 AGTRAP LDLRAD2 PITHD1 AKR7L PLEKHG5 MMACHC PHC2 RNF220 LURAP1 COL9A2 TXNDC12 MEGF6 ANGPTL7 KDM4A OR4F5 KDF1 SELENON GJA9 RNF19B GPX7 ECHDC2 PGD PRAMEF14 PAQR7 PRAMEF10 ERRFI1 SPOCD1 TMCO4 IL22RA1 SNIP1 GRHL3 PLK3 NHSL3 CTNNBIP1 WRAP73 MRPS15 PANK4 BEND5 ZBTB48 ARHGEF19 IFFO2 SESN2 CFAP144 ZNF436 SPSB1 CELA3B CEP104 ZC3H12A DFFA RBP7 NPHP4 SMAP2 MUL1 TNFRSF4 AKR7A2 CLCNKA TNFRSF1B MIIP MUTYH PPP1R8 SCP2 KLF17 ZNF593 TTLL10 ERMAP PAX7 PPCS C1orf122 PLOD1 MICOS10-NBL1 KIF1B HPCA MYCL CDCP2 EIF4G3 MMEL1 CCDC17 AIRIM THAP3 AGO3 ATP5IF1 AURKAIP1 TMEM82 KIF17 GLIS1 CATSPER4 TRNP1 FGR MANEAL PRXL2B CDC42 GRIK3 GABRD INPP5B BMP8A ELOVL1 MMP23B ARMH1 ACOT7 CLIC4

Column: pone.0245526.s015.xlsx-TableS8-Unnamed_14
Genes (348): TENM4 KDM4E TMEM218 CARD16 LAYN OR8B3 FEZ1 STT3A RNF214 BCO2 PHLDB1 HYLS1 FXYD6 CCDC83 BUD13 KBTBD3 BCL9L DPAGT1 TMEM25 MMP10 ANKRD49 ARHGAP42 TRIM77 PKNOX2 PUS3 SLC37A4 TMEM225 GRM5 KCNJ5 TMEM126A DDX6 MCAM USP2 OR8D4 BACE1 OR6M1 MTMR2 CHORDC1 DLAT IL10RA USP28 CASP1 ACRV1 C11orf71 GUCY1A2 FOXR1 ABCG4 CEP57 CD3D TMPRSS13 SIK2 VPS26B PIWIL4 ACAT1 ANGPTL5 CASP12 PCSK7 KIRREL3 NTM DRC12 TTC36 OR8B2 CXCR5 OR10S1 PPP2R1B ZNF202 PCF11 DDI1 ARHGAP20 OR8G1 HYOU1 NLRX1 OR8B12 CNTN5 ARHGEF12 H2AX THY1 NXPE2 DEUP1 RAB38 BKGD HOATZ GLB1L2 ST14 MMP3 TLCD5 REXO2 NNMT OR8G5 MYCN MPZL3 ME3 SIK3 OAF PDGFD APLP2 RAB30 SLN PTS HIKESHI OR8D2 CWF19L2 CCDC82 TRIM64B EED TAF1D BIRC2 HEPACAM OR10G8 UBASH3B TAGLN CD3E POGLUT3 GRIA4 TP53AIP1 DSCAML1 JAML CHEK1 NRGN MPZL2 CADM1 AMOTL1 PRDM10 TECTA SORL1 OR4D5 FAT3 SCN4B PATE3 ZBTB16 TIRAP UBTFL1 OR10G7 CARD18 OR6T1 FUT4 MMP1 GRAMD1B NARS2 APOA1 POU2AF2 ELMOD1 TMEM126B DDX10 MAML2 CENATAC CRTAM PANX3 ST3GAL4 SIDT2 MTNR1B MMP27 SIRAL1 HSPB2 JHY FLI1 CRYAB TRAPPC4 CREBZF APOA5 BTG4 BIRC3 TRIM29 ANKK1 ADAMTS8 AASDHPPT ALG8 CCDC89 C11orf87 BARX2 RAB39A CCDC90B NPAT POU2AF3 NCAPD3 MFRP HEPHL1 OR8D1 NCAM1 SMCO4 CASP5 GAB2 TREH GLB1L3 IGSF9B ATP5MG VSTM5 SLC37A2 YAP1 BLID PICALM DCUN1D5 DDX25 EXPH5 C11orf52 IFT46 VPS11 VWA5A SC5D OPCML TRIM49 IZUMO1R MMP12 SESN3 HMBS TRIM49D2 MRE11 UPK2 FYRD1 CEP295 MSANTD4 ESAM TIMM8B HEPN1 CEP164 RBM7 PANX1 NXPE4 IL18 MMP13 CCDC15 OR10G4 APOC3 PAFAH1B2 FAM181B EI24 MSANTD2 KCNJ1 MED17 SLC35F2 FDXACB1 DRD2 ETS1 SRPRA SPA17 BSX PATE1 RPS25 NDUFC2-KCTD14 KMT2A ZBTB44 TRPC6 OR8B4 KCTD14 ACAD8 ARCN1 PATE2 UBE4A THRSP TEX12 ALKBH8 NOX4 SDHD SNX19 JRKL RDX USP35 MMP20 SCN2B SIAE OR6X1 CASP4 C1QTNF5 ZPR1 CDON CFAP300 APOA4 ALG9 OR8A1 THYN1 PRCP OR8B8 FXYD2 HTR3B HINFP DDIAS DLG2 GRIK4 NECTIN1 FAM76B C2CD2L ENDOD1 CBL CTSC RPUSD4 TYR TBCEL HSPA8 POU2F3 CFAP68 SCN3B CUL5 PLET1 MMP7 ZC3H12C DYNC2H1 C11orf65 PRSS23 CD3G ATM DIXDC1 PATE4 ZW10 TMEM135 DCPS VSIG2 CLMP NKAPD1 PIH1D2 JAM3 ROBO4 SYTL2 FOXRED1 KCTD21 TRIM64 ANKRD42 POU2AF1 NXPE1 NAALAD2 SPATA19 FXYD6-FXYD2 PGR ROBO3 NHERF4 MMP8 OR10G9 ARHGAP32 GPR83 FZD4 TMEM45B ADAMTS15 NFRKB CLDN25 SLC36A4 CCDC81 RNF26 TMPRSS5 TTC12 TMPRSS4 KDM4D CEP126 FDX1 B3GAT1 NDUFC2 TMEM123 HTR3A SRSF8 CWC15

Column: pone.0245526.s016.xlsx-TableS9-Unnamed_1
Caption: Top 500 differentially expressed genes between ATRX- and MYCN-clusters.(XLSX)  Click here for additional data file
Genes (880): LACTB CPLX3 ANKDD1A LYAR RNF169 TEP1 SEMA3G CHML VPS13D TP53INP2 RPIA HELLS RPS16 HOMER1 TSEN2 PMP22 HS3ST5 RPS15A TNN TNFRSF1B MPEG1 MRPS27 CCT4 PDE6G PUS7 STRBP UPP2 MUL1 GPR141 SLC25A38 GBA1 SZT2 MMP19 GART ITGB2 RIPK1 MAP3K12 EXOSC2 ANKRD18A TRNT1 HMGB3 RPS14 DSEL KCNH3 ITM2B TPMT GPAT2 CPSF3 RORA RPL18 NAP1L1 GNL3 CASQ1 OSBPL3 TMA16 B3GALNT2 ARHGEF11 RPSA GPR88 NIFK SOX13 CAMTA2 POLE3 RPL4 TENM4 GRPEL1 BAZ1A EXOSC9 C3 MAN2B2 BRINP2 TRA2B RRP1B INPP1 ZNF502 PARVA APLN CMSS1 GTF2F2 SNRPF MRPL1 GABARAPL1 MRPL30 RPS2 MRPS9 MGAT4A TMEM150C SLC35F2 SELENOP FBXO2 ANKRD18B ZNF496 CHRNE PABPC1 TEX15 LOC101059915 TMIE CTSH ZNF285 FOLR2 NONO CADM3 FAM174A IQCN CD74 AOAH PUS3 NUP93 REM1 UTP23 EXOSC5 ADAM28 GPR176 AVEN B3GNT5 PPP1R21 ZC3H8 INTS7 CNBP SPAG6 SLC16A6 SUSD5 MKNK1 COL11A2 TRAP1 CDCA7L CHRD ETV1 ACTL6A PEAR1 GOT2 LMO3 RAN WDR91 NXPH3 GPNMB PLA2G6 ZNF423 EIF3E MRPS22 ZNF573 ABCC3 RPL32 EIF2S2 CD163L1 VWCE TBXAS1 RPP14 STX12 ATIC CACNA2D3 PER3 PPP2R5B FABP3 RPS10-NUDT3 KARS1 MIS18A MATN1 HNRNPA1 SLC5A9 TFDP2 PUM3 RPL36A-HNRNPH2 KIF13B MAP7 DKC1 NTRK1 ZNF695 ALG8 VIPR2 DHRS12 PSAT1 BTF3 GRIN3A FAM111A RPS21 PLXNA4 YARS2 NINJ2 SLC5A12 SMIM26 UMPS DYM EBI3 PTGDS RPS13 NUCLEOLIN ASAP3 WHRN ALS2CL RPL37 JAGN1 EIF5 SYT7 POLR1D RFC4 OTUD7A PHLDB1 CCT3 APOL2 GMPS PPP1R17 COL4A4 LAPTM4B RUMY4 FXR1 RAMP3 ATP2B4 NOP58 PAH ZNF829 FRS3 TXLNG TAFA5 KIAA0319 SMARCC1 TMEM50A PRELP OGN APH1B CPSF2 CNOT10 SIGLEC10 USP39 RPS11 IQCB1 TSACC ZNF562 RPL21 POLR3D BHLHE41 CCNE1 HSD17B6 CCT7 ZBTB33 SAAL1 WDR89 SLC37A1 SYNM CLSTN1 SCRT2 SLCO2B1 FH ADGRD1 RTBDN MOB3C NEURL3 CYP3A5 TRIM73 DRD2 WNT4 ZNF557 LOC102724594 HAP1 HLA-DMA ZNF852 CCDC170 FMN1 SIX2 LDHA TRIM62 UPP1 CLDN4 ZHX2 SETMAR SLC45A1 TRADD RORC ZNF669 NUP37 BMF CLEC4E RAD1 CEP72 UGDH SMYD3 PLA2G7 IL34 FAXDC2 PPID GLI1 MTHFD2 TIGD7 HLA-DPB1 JADE3 EIF1AX ITPR3 BRK1 LRGUK PIGX PDE1C ZNF620 PRR5 EIF2A DDX18 IMPDH2 CCT6A BCAR3 ERCC4 RNF19B PIGV RTRAF CCSER1 COL2A1 SLC1A5 CLIC5 CSF2RA SLC38A5 FAM107A KCNAB2 NFKB2 GGTA1 RRM1 METTL6 CD68 PRICKLE4 CD9 GSTK1 KNDC1 TESK2 ART3 TAF7 RPL36A PLEKHD1 RPS3A MS4A6A U2AF1 CNTN1 HMGCL HILPDA HLA-DRB5 TNFSF15 COL22A1 CAMK2A UQCRC2 CSE1L ZNF239 TRPA1 NME4 UTP3 ARHGEF10L KIAA0319L DNAJC19 MYC SERPINA5 RPL12 RPL15 TMEM98 HACL1 GINS4 ITGB4 SLC25A6 EIF3H MADD HCK DPY19L3 TPPP3 MRPS30 LPAR5 ZBTB21 ADRB2 DDX1 VDAC2 CNKSR1 EHBP1L1 LRRC66 CHRNA9 CRHBP CBX7 CCNB1IP1 NOB1 ZNF114 HNRNPU TOMM20 TP53RK ENPP6 C17orf107 SNX15 VNN1 APOD SLITRK4 H1-7 TCF3 TAPBP ALKBH2 TNFAIP2 PVR GRM5 DPEP1 ADAMDEC1 ITGAX UTP14A SGCZ PEX5L CELA2B ADAMTS3 MAN1A2 MYO15B HPDL TARS1 GNS PRPH RET ZBTB46 MYNN CD4 SAMD4A NAA15 TMEM97 KRT86 PARP16 BMAL1 SLC18A2 RASL10B LRRC34 HNRNPD INVS ACSF3 CBLN3 ZNF121 TMEM127 ZNF639 CLIC6 CAPN3 LEPR RSRP1 ABCE1 UNG NHSL3 E2F5 RPL13A SLC4A7 GTF3C3 LYPD3 NBAS ARSG UCK2 TFEC PDP2 RPL5 ACADVL SLC25A15 SNRPE ITGA7 RPL22L1 PPA1 DUSP4 EXOSC7 C4orf46 ZNF581 C1S CCDC174 TRIM71 RPL39 ZNF565 BRIX1 CD33 TIPIN CLCN6 ZRANB3 ICAM1 DPYD INSRR P2RX6 FBLN5 OSGIN1 MTHFD2L TMEM126A TSPAN10 RAD54B TOM1L2 TP53 LSM3 BCL3 OPA1 CEP152 DNAH11 ADCY2 ABHD10 RPS15 DHFR2 PTPDC1 CXCL16 TIMCC ITPRIPL1 ATXN1 EBPL TRPM2 CPXM2 BOD1 NPW U2SURP AHI1 PALM3 TUBA4A ADAM33 TNFSF12 TNFSF13 CCDC138 SERINC2 TANGO2 ZBTB4 CYBB CHDH CC2D1B TFAP2E FBL BHLHE22 LGI4 CFAP43 HK2 RPS3 CCDC7 GLDC RPL14 DOK3 PAICS CYS1 TTC39A TTC7A DNASE2 RAP1GAP2 FBXO45 CKS2 SNRPD2 TRMT10C SFXN4 LEO1 TOMM5 KLHL25 FCGR3B HAUS6 SLC43A2 RPL24 PRSS50 HNRNPC CIROZ GPR153 ARF4 PAPLN SCN4A POF1B NSMCE4A XG SRD5A3 TNFSF14 CGNL1 RPS7 SRSF4 MFSD1 XYLB DTD1 CD1E LIPT2 SNRPD1 SYCP2 POLR1E SLC8B1 AVIL LDHB PHGDH KIAA1755 CYTH1 NDRG2 SQSTM1 NPL SERPINB8 NPM1 STAT2 TIMM8B VHL KANTR GGT5 BRD9 ACOX2 EXOC3L4 WDR5B JCHAIN EIF2S3 MIX23 RFT1 SFN MRPL3 RPL38 HLA-DMB NAE1 AHCY SINHCAF RPL35A PTPRH RRP9 RASGEF1C RPS5 TMEM41A SLC26A11 FAM76A ZCCHC24 ISCU SFRP4 SLC7A8 CHCHD4 GALNT14 SLC66A3 GCGR CXCL10 DDX10 SET APOE DBR1 CHEK1 ABCC4 SEMA3E SMIM29 HLA-DQB1 ABHD4 FMO3 SNRPG MYCN TMEM255A SLFN13 GULP1 NT5C1A COQ3 CES4A CYB561 MRPL44 SIGLEC8 PPAT PLA2R1 JDP2 FUCA1 FAAP24 PDK1 RPL10 MROH7 TRIP13 TMLHE COL8A2 AGFG2 RPL36 CRACDL WDR43 LOC728392 COMMD2 ACSM5 ADGRA3 EIF4A1 MYL3 P2RY13 RRP15 KCNJ10 LY75-CD302 CREB3L4 ERCC6L CTSK PMP2 MND1 LHFPL5 FARP2 ITGA3 TNFRSF9 RPL7 CD44 SUOX ZNF256 CORO2B RPS6KA6 BAG5 AMDHD1 GNG8 NMD3 SOD3 RSPH4A SIGLEC7 TFAP4 TAPBPL LAYN AZIN2 CEBPG CCT8 SHTN1 FAM3C TFEB RACK1 RBM34 SPI1 INTS12 SCPEP1 GUF1 CD302 SPESP1 UBA5 SMIM11 CLU SHC3 HSPE1 C1QC HSD17B3 RGS9 TLR2 APOC2 MICALL2 ZIK1 ADA2 SMIM10L2B EXOSC3 SCG2 ROM1 SF3B3 SSR3 KATNAL2 HLA-DRB1 H4C3 NOP14 NME1 RSL1D1 NUDT11 MRPL47 TNFSF12-TNFSF13 MATN2 CINP PCGF6 PODN RBMX SLCO4A1 MUC15 CWC27 RPL29 LACC1 LAMA2 PLEKHG4B CBS LMNTD2 TLR5 ERCC2 VRK1 DDO ESM1 SLC1A7 ST6GAL2 IL18 EEF1B2 KRT19 PLA2G4D CFHR3 GIT2 RPS24 CEBPA ZNF548 CCDC24 DCTPP1 CHEK2 ERFE GNPNAT1 RPL23 MAFB PGK1 PROKR1 GABRA5 PDCD5 SMS RPS25 RPS23 REEP6 HSPB8 PRDX4 LRRC25 SNRPB2 NDUFAB1 RUVBL1 TMEM191B CCDC66 ALDH18A1 ACP2 RPS20 CLNS1A SLC7A4 ZNF749 ZNF850 TNXB TLN2 FCGRT SLC31A2 SLC15A3 SOWAHA AIMP1 GAB3 PLAAT3 CLMP SLC25A34 CABCOCO1 JADE2 PTAFR ANKRD53 STOML2 HYDIN POGLUT2 PKHD1 HSPA8 LHFPL2 RPS4X RAB3B CALB1 GRIP2 DCAF10 C3orf80 NETO2 SULT1C2 CPEB4 ARSA RASSF4 PCCB TAF1D UCN2 BZW2 SNAPC1 RARS1 MRPL15 MOXD1 IGFN1 TFB2M MAP1A EPS8L1 FLCN MRPL48 SLC1A3 PSAP ZNF621 LINGO4 ELMO2 TKT H6PD SLC16A1 BOC PPP1R12B HSPD1 RAD18 SCN7A THAP12 TEX10 CENPW ARHGAP27 SDC3 ZNF227 ANP32A FNDC7 DET1 LFNG ERI2 PRPF40A B3GALT4 KLRG2 ZNF442 UNC13D GPR34 SIRPA OMD GRN RBMX2 ZMYND15 EIF3J IQSEC3 PTH1R LEFTY2 LRRC71 COA4 EIF3M KNOP1 NOL8 TGS1 CSF1R MPV17L C2CD4B SLAMF8 CALCOCO1 GPR17 EPB41L1 XXYLT1 ODC1 NQO2
